Paper: PMC10863267 (part 4 of 4)
Gene lists read by software from the paper's tables and supplementary files (Rummagene). Names were converted to human gene symbols, whatever the organism studied; row order is not kept.

Column: 12864_2024_10083_MOESM1_ESM.pdf-461-MAP7D1
Genes (30): SEC14L1 GLI3 ZC3H7B TWNK SMARCA2 RPRD2 WFIKKN1 NUDCD1 M6PR CIZ1 PHYKPL AP1M1 CBFB UPF2 ABCA2 DCHS1 ITM2B BRD3 ANK3 SCARF2 MEAF6 NDFIP1 BABAM2 MRPS31 WEE1 PGD SNRPC TK2 DNAJC2 TAX1BP1

Column: 12864_2024_10083_MOESM1_ESM.pdf-462-NCAPH
Genes (29): ATP2B1 KPNA3 CLINT1 DDX42 PCNT TSPAN5 UBE2S STK4 CCNG2 KMT2C USP14 SSBP4 RSL1D1 SAR1A KRT8 ZNF362 ATP6V1A HIRA CREB3L2 RFC1 TEX10 ALG12 ZRANB2 AUTS2 TMEM263 KIF21B ZMYM2 COXFA4 TBL1XR1

Column: 12864_2024_10083_MOESM1_ESM.pdf-463-MFN1
Genes (30): ZNF335 NAA25 ZYX TP53BP1 HMGCS1 SLIT2 RANBP3 PTGFRN PTPRZ1 ATG13 GLI2 UNC119B GTF2A1 KIF2C PTPN2 ZNF628 SAAL1 CREB1 NUP85 SETD5 RALBP1 AMOT TTK PLEKHG4 PITPNB GNAI3 GORASP2 RAB3IL1 ZMYND8 UBE2Q1

Column: 12864_2024_10083_MOESM1_ESM.pdf-464-CCNF
Genes (29): LIMD2 SESTD1 NOL6 AMER1 OLA1 FAM89A EP400 HECTD4 HAUS6 PHLDB2 PLRG1 PTPRN2 DLGAP4 PLXND1 RAI14 FAM133B SSR3 ZNF212 PATZ1 NCOR2 QRICH1 AIFM1 PRKACB MYCBP2 SBNO1 RNASEK CXCL14 TMEM184B FNBP1

Column: 12864_2024_10083_MOESM1_ESM.pdf-465-HNRNPLL
Genes (30): TSC2 GPBP1L1 POLA2 POLR2B JMJD1C AKAP8L SASH1 RBM27 NDUFV1 NSD3 CASC3 ELMO2 NAT10 SAE1 SLC25A20 LAMP1 COX6C HARS1 NR2F1 GLRX3 SLC12A4 FLRT3 DNAJC8 STRAP ANXA6 CTPS1 TMEM94 PPP4R1 DYSF PPFIA1

Column: 12864_2024_10083_MOESM1_ESM.pdf-466-C4BPA
Genes (30): BAZ2B UBE4A PHF12 URM1 MYBL2 ATP2B4 ZMAT2 ZNF512 AAGAB JUP WDR3 RANGAP1 CALD1 FEM1B NUDT21 DCAF13 PXDN COL26A1 CCNL2 CEP170 MED12 TTLL12 YEATS2 LDLRAD3 ATP5PO CCDC88A PI4KA FLII GTPBP1 SRPRB

Column: 12864_2024_10083_MOESM1_ESM.pdf-467-SCAP
Genes (31): MCAM QSER1 IWS1 YTHDF1 ATP5PD DDA1 NFYA TENM3 RACGAP1 PSMD6 SAP130 SYNGR1 GEMIN5 FMR1 STAU2 ATXN2 MGA PSMD12 XPO6 SLTM SGTA TMEFF1 YBX3 CHCHD3 CDCA7 PRRX1 PDCD4 BLCAP FEM1A USPL1 TTYH2

Column: 12864_2024_10083_MOESM1_ESM.pdf-468-RHOB
Genes (30): PTCH1 LSM7 CHD2 CSNK2A2 ABCA3 NIPSNAP2 TXNRD3 PGLS AK2 ZNF608 SRP72 SLC35B4 ETF1 SRGAP1 MED24 LIMA1 ITGA6 UBP1 HNRNPD DYNC1I2 PABPN1 RGL1 GTF2F2 BID TWF2 LIG1 ZNF644 ZNF711 ARHGEF17 NOC2L

Column: 12864_2024_10083_MOESM1_ESM.pdf-469-SRGAP2
Genes (28): PPM1B WBP11 DPY19L1 ATP1B3 WDR33 NPM3 PPP1R2 STRN3 CASK AMD1 XPOT HMGN3 DCTN4 ARHGAP21 RAB10 LATS1 NCOR1 KLHDC2 GPATCH8 NECAP1 ZFR CENPF ICE1 KIFC1 EYA3 CRB2 RCN2 UBE2L3

Column: 12864_2024_10083_MOESM1_ESM.pdf-470-GOLGA7
Genes (28): NDUFS2 CDK12 ARHGAP5 EZH2 CEP131 SAP18 SDC1 XPA SALL4 SIN3A TCF20 TBL3 ANKFY1 GALNT1 CDK11A PLXNB2 NXN MLF2 CORO1C KAT7 ADRM1 VPS35 WDFY3 AP1G1 PFKP CCNYL1 ANLN ARID3A

Column: 12864_2024_10083_MOESM1_ESM.pdf-471-UBE2I
Genes (30): DNM1 MARK3 MFN2 VANGL2 COL11A1 FRMD4A RAB11FIP4 GLO1 NUP107 SFSWAP ROR1 NUP93 AAAS RCOR1 ADSS2 LONP1 CUL3 FRAS1 SENP6 MYH15 VAPA PRC1 ZC3H11A DDX21 OTUD6B PRKCI EDC4 NKTR HSPH1 BPNT2

Column: 12864_2024_10083_MOESM1_ESM.pdf-472-TPD52L2
Genes (28): GIT2 CLIP2 PCF11 HBE1 RBM22 FASTKD4 BTG1 POU2F1 SMG1 TSN POGZ HSPA4L PSMA5 ITSN1 KDM3B NBR1 SETDB1 TNRC6C SNRPE ACTR2 CDC27 TMSB15B NAV1 SOD1 AKAP9 PTCH2 RAB11FIP2 RPL22L1

Column: 12864_2024_10083_MOESM1_ESM.pdf-473-PHF6
Genes (28): NSD2 ATP5MC1 TRAPPC3 UBE4B ERLIN1 TRMT1L TNRC6B UQCRH IGSF3 GART PIP4K2B PRP4K PSMA2 CACHD1 MSI2 KDELR2 OTUB1 ANAPC1 FGFR2 VAT1 ARPC2 ID3 RARS1 TGIF2 USP3 NOMO3 LMNB1 ADAM10

Column: 12864_2024_10083_MOESM1_ESM.pdf-474-UBE2K
Genes (29): TARS1 UBE2G1 FOXP1 EXTL3 DNMT1 ZNF521 SMU1 AKIRIN2 KAT6A PREP PRDX6 SMS CCDC88C FGFR3 INTS3 TRIB2 OSBP ZBTB44 ASPH COPE PABIR1 TNPO3 STRA6 CTDSPL WDR5 BTF3 BPTF KIF2A ARHGAP17

Column: 12864_2024_10083_MOESM1_ESM.pdf-475-NFYC
Genes (31): IK PAIP2 JAK1 CDC37 PHC2 UBE2V1 DDR1 POLE3 CAPZA2 HSD17B12 PSMD4 PAK3 CREBBP ARHGAP19 DHX30 ZNF503 SUMO1 SART3 DVL3 DOCK1 JAM3 ARL8B RAB6A FXR1 CNDP2 B4GALT2 SPPL2A KDM5A BICD2 KLC4 PPM1G

Column: 12864_2024_10083_MOESM1_ESM.pdf-476-LYPLA2
Genes (30): RALB USO1 SLC7A5 BCAR1 HOXB9 UQCRFS1 DNAJA1 CHAMP1 WTAP BIRC6 LARP4 RPS6KA3 SRPRA APC RTCB CUX1 CAB39 FBXO11 ZC3H15 IGSF9 ZMYM4 VPS26B STK25 DLD TOMM20 UTRN IVNS1ABP BAP1 MMP2 PTPRG

Column: 12864_2024_10083_MOESM1_ESM.pdf-477-RAB14
Genes (29): EDF1 VDAC3 HSPA4 PRELID1 KMT2E MBTD1 NDFIP2 PPA1 ZFP91 HNRNPUL1 MAP1B HM13 UTP20 PPP2R5D ATP6V0C ZNF706 FADS2 KNL1 CCNI CENPE TFG ZFHX4 RPA1 DDI2 MDM4 SF3B4 LSM14A MTDH CD164

Column: 12864_2024_10083_MOESM1_ESM.pdf-478-GSPT1
Genes (28): HOXB4 GTF2IRD1 INTS1 MTHFD1 YTHDC1 AKAP1 CLASP2 TALDO1 ACTR1A CCNA2 CDON CNOT6 AFDN YLPM1 TRAM1 LIMS2 DAZAP1 NRARP TLN2 ACAD9 GNG7 CPD CTH PHF20 CIAPIN1 PHRF1 GABARAPL1 SMAD5

Column: 12864_2024_10083_MOESM1_ESM.pdf-479-NHSL1
Genes (29): PSIP1 IGF2BP2 UBE2N MYEF2 NR6A1 TM9SF2 RBBP6 PLXNA2 EIF3J LENG8 CCT3 LMF2 MCRS1 DST FYTTD1 NDUFS1 ARID1B CDCA7L PGRMC1 CNOT12 RUVBL1 SLC39A6 HEATR1 STAG2 KCTD5 HAPSTR1 PSMA3 BCL9 FZD1

Column: 12864_2024_10083_MOESM1_ESM.pdf-480-NCOA4
Genes (30): LLGL1 HBM KIF1A RERE SF3A3 DDX27 NELL2 RRP12 EPHA4 SLIT1 SPG7 ACTN1 PSMA1 RRP1B CPAMD8 RBL1 KIF26A PSMB1 TDG PPP4R2 FUBP3 BUB1 TNPO1 XPO7 CYFIP1 AQR FZD7 SNX6 CAPZB ESPL1

Column: 12864_2024_10083_MOESM1_ESM.pdf-481-SUGP2
Genes (30): CHERP IST1 NUP50 TRAP1 COL4A2 PLOD1 NOP2 DARS1 HERC2 GLCCI1 SCUBE1 LARS1 SAFB2 PDAP1 CMTM3 EPB41L5 NUP188 ACTC1 CSNK1D KTN1 PHLDA1 MAPRE2 OGDH DIP2B EIF4EBP1 FKBP3 EPN2 SEC13 MAPK8IP3 PHIP

Column: 12864_2024_10083_MOESM1_ESM.pdf-482-RPS21
Genes (29): TRIO SREBF2 NR2F2 PTEN CLMP LASP1 GABPA G3BP2 TXNDC5 TUBB4B RBMS1 KPNA4 MLLT1 IQGAP3 CBS RABL6 KIF23 FARP1 MACROH2A2 NFE2L1 TNS3 ACTL6A MYBBP1A NRIP1 PSMB2 TRPC4AP VAPB PLS3 CHD6

Column: 12864_2024_10083_MOESM1_ESM.pdf-483-PNRC2
Genes (29): PPME1 CBX5 HDAC1 DLST RBM26 PDCD11 MEX3B CAPZA1 ACTA2 KDM3A KIAA1549 EIF3F RNPS1 KCTD2 BRCA1 BRD7 ID2 TFDP2 MAF1 MCM3AP PTK2 SRGAP3 MDN1 PSMD11 RNF20 METAP2 GBF1 BOP1 UBE2J2

Column: 12864_2024_10083_MOESM1_ESM.pdf-484-LOC107050599
Genes (30): SMO SRSF7 GJA1 RNMT DEK CD24 GOLM2 MAPK1 RPRD1B LSM14B TEAD1 TENM4 ALDH7A1 DHX38 CNOT9 SSB RBM33 MSH6 HECTD1 NEFM WDR43 ACAT1 EP300 PLOD2 APCDD1 THOC5 BNIP3L EPHA3 SPEN FRMD1

Column: 12864_2024_10083_MOESM1_ESM.pdf-485-ETS1
Genes (31): HMGN1 NSD1 ARPC5 SMARCB1 LMAN1 SLIT3 DDX23 AP2M1 RPL7L1 POLA1 RNF10 HIF1A UBE2O TTC28 BUB3 PCM1 STT3A GNAI2 CCNB3 ACVR2A DHX37 CYCS MED1 B4GALNT4 DNAJC7 SPON1 SUPT6H PLCG1 IGF2BP1 MPRIP PUF60

Column: 12864_2024_10083_MOESM1_ESM.pdf-486-HIP1
Genes (29): LAMA1 PPP1CB IREB2 RASAL3 MSI1 WNK1 FNBP1L PSMC1 PCNP TSPAN3 TSC22D1 NF2 PSMA4 AP3M1 U2SURP THOP1 CDC5L COPB1 DNM1L NCBP1 PRPF40A AP2B1 PSMD7 SUPT5H LRRN1 IARS1 ADD3 SPAG9 USP1

Column: 12864_2024_10083_MOESM1_ESM.pdf-487-PIK3C2B
Genes (30): ADGRL2 EIF3G API5 CHTOP NUP214 ANKHD1 ARL4C TAX1BP3 PLAGL2 MSH2 SLC25A5 PDGFRA TRIM71 EHMT1 PAK2 SEC63 RPS28 KIF15 UBE2D2 CTBP1 CNOT7 TMEM131 CDC20 XRN2 EML4 MTCL2 UQCRC2 CLASP1 GATAD2A RAD23B

Column: 12864_2024_10083_MOESM1_ESM.pdf-488-NAP1L4
Genes (31): DOT1L AZIN1 ARVCF ARHGAP28 NEK6 DLGAP5 EIF2S1 ZNF326 MMD NDUFA10 TRAM2 EIF2S2 NCBP2 MKRN1 SERP1 PRPF6 PSMC6 SYNE2 ALDH9A1 YAP1 IMMT GLG1 DCBLD2 PAFAH1B2 GPC1 NUP98 SYT11 NF1 EPHB2 RIT1 PSMC2

Column: 12864_2024_10083_MOESM1_ESM.pdf-489-PSMA7
Genes (30): HIPK1 DCN BUB1B SLK GNL3 EI24 EWSR1 WDR77 UBQLN4 BIN1 FTSJ3 FNBP4 NCAPD2 TIA1 XPR1 ERP29 SH3GL1 UBA2 STAU1 ARNT NID2 SVIL GPM6B SMARCD1 SMC4 FERMT2 LUC7L2 SAFB PIK3R2 PSMC5

Column: 12864_2024_10083_MOESM1_ESM.pdf-490-TTL
Genes (31): SRSF5 DAG1 FAM168B POSTN DGCR2 DDX1 NOL9 SS18 IDH2 YWHAH ZMIZ1 COL4A1 KIF11 UBE2D3 TPM2 PSMB4 MTA1 WSB1 AP3D1 LFNG PARG SREK1 SUMO3 COPG1 ARHGAP32 BMS1 ATRN NPEPPS SFRP1 RANBP1 NRDC

Column: 12864_2024_10083_MOESM1_ESM.pdf-491-COX4I1
Genes (27): NFAT5 EMC1 GRB2 USP24 MORF4L1 PRPF39 NECTIN1 LUC7L3 UBAP2L TLN1 EIF4G3 MYO18A PPFIBP1 CDK6 PCDHGC3 RBM25 CNMD UGDH SETD7 CXADR TCOF1 FEN1 TNRC6A SH3BGRL H2AZ2 TRMT2A TAOK1

Column: 12864_2024_10083_MOESM1_ESM.pdf-492-GCN1
Genes (28): PSMC3 IGFBP2 NEK9 FBLN2 ERGIC1 DNAJA2 EIF4E RAC1 ERH RBM12 ABCF2 PGPEP1L NAA50 DUT FABP7 TMED2 VASH1 ANP32A CUL4B UQCRC1 PES1 PPIG MFAP2 ATIC HOXB3 TMBIM6 NNT PUM2

Column: 12864_2024_10083_MOESM1_ESM.pdf-493-ITM2A
Genes (30): SINHCAF ACACA MTA2 ATP5F1C DHX36 PSMB7 EPB41 HSPE1 RPL38 KIF5B RPS29 HELLS EIF3H ZFHX3 PPP2R2A SCRIB NUP153 MCM4 USP7 PSMD13 WDR1 MDH2 CDK1 NUDC CRABP1 ANKRD17 CSNK2A1 CLTCL1 NT5DC2 SRPK1

Column: 12864_2024_10083_MOESM1_ESM.pdf-494-KIDINS220
Genes (29): LUM LRIG1 STIP1 PNISR NUP205 SARNP BAHCC1 GFPT1 CHCHD2 KIF1B CDV3 IPO9 COPB2 ACO2 YME1L1 PRKAR2A TP53BP2 DOCK7 CRYBA4 FAM120A MBD3 SEC24C BANF1 BLMH DDOST ARHGAP1 CCNB2 EHD3 PRKAR1A

Column: 12864_2024_10083_MOESM1_ESM.pdf-495-MCM6
Genes (29): PSPC1 ZNF609 PAICS CS UBR7 USP9X SBF1 TRRAP ATN1 GSK3B PODXL NUP155 LMNB2 JPT1 LIN28B SEMA5B PNN ARID3B RPS27 POGLUT1 NR2F6 KIF20A ALYREF TGM2 FAT1 TMED10 CHD7 CTTN AGO1

Column: 12864_2024_10083_MOESM1_ESM.pdf-496-CAP1
Genes (29): THOC2 DDB1 STT3B SF3A1 KHDRBS1 PBRM1 NUP160 MRC2 DCTN1 TRIP12 RBM39 FIGNL2 PPP4R3B NOTCH2 RAB11B PEBP1 SEC61A1 GHITM TXN TRA2B ARID1A EIF5B NUDT4 MAP1S SDCBP MAST2 PUM1 PDCD6IP APLP2

Column: 12864_2024_10083_MOESM1_ESM.pdf-497-UBR5
Genes (30): ARCN1 PPP1CA DCX PTPRF SCAF11 SPARC RPL36 TFCP2 SNRPD3 ABL1 SERINC1 TM9SF3 PDIA4 YWHAG CAND1 PPP1CC FKBP1C ASPM PARVB KMT2D TUBB3 SSR1 TMED5 ARGLU1 RIF1 MAPK1IP1L CCAR1 CPSF6 PANK3 RTF1

Column: 12864_2024_10083_MOESM1_ESM.pdf-498-UHRF1
Genes (31): FGFR1 NOP58 EIF1AY TKT TJP1 CDH2 AP2A2 CLIC4 ATRX OGA ATP11C DHX15 ATP5PB U2AF2 ADH5 CFL2 ACTN4 SERPINH1 SPAG5 CDC42BPB ELAVL1 EIF3I SETD2 TAF15 ATP5MC3 TACC3 MDH1 ADD1 EIF4B FKBP9 NAA15

Column: 12864_2024_10083_MOESM1_ESM.pdf-499-NUCKS1
Genes (29): MCM3 HDGFL2 TCERG1 PALLD COL3A1 AARS1 TBL1X PAPOLA HBA1 MIF NEO1 ENAH MTPN MARCKSL1 USP10 SSBP3 CTNND1 PSME3 EIF3M USP5 NID1 SPECC1L ARHGAP35 TRA2A RPS13 MARCKS IMPDH2 MSN RPL29

Column: 12864_2024_10083_MOESM1_ESM.pdf-500-INCENP
Genes (29): GOT2 NCKAP1 RBMX MEIS2 RPS26 CKAP4 SRSF11 SMC3 HYOU1 PSMD3 RPN2 ZDHHC8 HADHA RPL22 PLXNA1 ANKRD11 ARF4 SUMO2 KARS1 CSE1L MAP4K4 BZW2 ATP2A2 EIF1 ABCE1 SKP1 MCM5 NUMA1 CLSTN1

Column: 12864_2024_10083_MOESM1_ESM.pdf-501-TUBA1C
Genes (30): HNRNPA0 RAB1B PAFAH1B1 MMP15 LAMA5 EIF3E PTP4A1 GNB4 TOP1 TCF3 KIRREL1 PRTG CBX1 SLC38A1 HDGF PPIB RDX ALDH1A2 TMPO PTMS PSAP RTN4 ZNF423 NOP56 EIF4A3 U2AF1 FSCN1 SLC16A1 RBM5 OAZ1

Column: 12864_2024_10083_MOESM1_ESM.pdf-502-COL5A1
Genes (31): HNRNPDL UBA52 EIF3L SRSF10 CKAP2 EIF2S3 CRMP1 RAD21 SYNCRIP MYL6 C1QBP RPL35A SHISA2 KDM5B BCLAF1 CTNNA1 MKI67 COL4A6 EFTUD2 SRSF2 LTBP1 NOLC1 ERLIN2 EPRS1 TPR RPL35 H1-10 ST13 TTYH3 AHCY UPF1

Column: 12864_2024_10083_MOESM1_ESM.pdf-503-MAPRE1
Genes (29): RBFOX2 DDX19B BTF3L4 NUDT16L1 JPT2 RPN1 EFNB1 BAZ1B PTGES3 CNN3 PLK1 LRPPRC DKC1 RPL37 BZW1 KRT7 UBTF PRPF19 MCM2 RPL36A COL4A5 RRM2 PTN VCL RPL34 RCC2 PSMD1 INTS13 SMARCA5

Column: 12864_2024_10083_MOESM1_ESM.pdf-504-NOTCH1
Genes (27): ATF4 AGRN CADM1 VCAN PALD1 NRP2 CKB RRM1 H2AZ1 CDH11 PDIA6 CDC42 CCDC50 COL5A2 SUB1 EIF3D PHB2 VCP GPI FKBP4 MAP4 GNB1 BRD2 TOP2B HNRNPR ETNK1 CKAP5

Column: 12864_2024_10083_MOESM1_ESM.pdf-505-RPL31
Genes (28): MIB1 QKI CRABP2 COPA PSMD2 ZNF207 TNPO2 XPO1 MEIS1 SMARCE1 CBX3 CANX BASP1 WLS EIF3B SRRM1 PCNA H3-5 SNRNP200 ARHGDIA FAU PGK1 PRPS1 FTH1 ATP1A1 NREP SSRP1 RPS15

Column: 12864_2024_10083_MOESM1_ESM.pdf-506-Unnamed_0
Genes (30): KIF4A TPX2 PRRC2B TNRC18 DBN1 CCT6A RPS25 ACLY THRAP3 VDAC2 HP1BP3 RPL30 IPO5 RPL24 CAD NCAM1 ZC3H13 CCT2 SLC38A10 DDX6 CSNK1A1 DNMT3B COL18A1 SMC2 DNMT3A CCT8 TUBA3E MACF1 CNOT1 TUBB2B

Column: 12864_2024_10083_MOESM1_ESM.pdf-507-ILF2
Genes (29): RPL37A CLTC KPNA2 RPS16 ARF1 GPC4 DDX17 SPTAN1 DTX4 NACA ODC1 SEC31A RPL27 TCF12 RPS15A OGT TPM1 ACTG1 SF3B1 CCT4 FASN EIF4G1 HSPG2 MAPK6 RPL11 HMGB3 ADNP RPLP2 PTK7

Column: 12864_2024_10083_MOESM1_ESM.pdf-508-HNRNPUL2
Genes (31): GDI2 HSPA9 ARPP19 CALM2 LARP1 ITGB1 RPL23A FLNA G3BP1 CCT5 RPL27A RPS14 BSG COL1A1 SPTBN1 RPS11 IGF2BP3 PFN2 DPYSL2 LRP1 EIF5 RPL12 LBR LAMC1 PARP1 RPL39 SRSF3 SF3B3 HDAC2 KDM1A RPS17

Column: 12864_2024_10083_MOESM1_ESM.pdf-509-EIF4A2
Genes (30): LAMB1 SON ALDOC ILF3 HMGN5 NAP1L1 TPI1 RPS19 ANP32E TCP1 CCT7 HNRNPK APP RPS20 IPO7 PTBP1 P4HB RPL23 MYH9 HSPA5 PDIA3 CALM1 PTPRS RPS23 RPL9 RPS27A EEF1D SMARCA4 RPL26L1 UBB

Column: 12864_2024_10083_MOESM1_ESM.pdf-510-FLNB
Genes (31): SRSF6 AKAP12 TPM3 PGAM1 SMARCC1 RPL15 NMRK2 TPT1 EEF1B2 MATR3 XPO5 HMGB2 NME2 YWHAB FUS SLC25A3 TP53I11 RPS10 RPL32 EIF4H RAN PRPF8 CAPRIN1 ARIH1 RPS7 PBX1 CNBP YWHAZ PA2G4 HNRNPM RBBP4

Column: 12864_2024_10083_MOESM1_ESM.pdf-511-PRDX1
Genes (30): RPS12 SET H3-3B HBZ HMGB1 EIF3A KPNB1 NASP IGDCC3 RPL21 TUBA1A RPL19 RPS24 RPL17 DYNC1H1 SLC25A6 RHOA HNRNPU SERBP1 RPL10A PRRC2C FUBP1 RPL13 MYH10 COL1A2 HSPD1 RPLP1 CHD4 HSP90B1 RPS3

Column: 12864_2024_10083_MOESM1_ESM.pdf-512-NONO
Genes (29): PABPC1 RACK1 CTNNB1 TOP2A MDK CSDE1 HNRNPAB YWHAE ATP5F1B FBN3 DSTN SFPQ SRSF1 RPL7 HMGN4 RPL5 HNRNPA1 YWHAQ UBC FN1 TMSB4X RPS8 RPL8 RPS4X HNRNPH3 CALR ANP32B LDHB VIM

Column: 12864_2024_10083_MOESM1_ESM.pdf-513-RPL6
Genes (29): NUCLEOLIN PKM EIF5A2 HNRNPH2 HNRNPA3 RPS2 HNRNPA2B1 CIRBP RPL3 YBX1 FSTL1 PPIA RPL4 RPS6 COL2A1 RPS3A RPLP0 RPSA HSP90AB1 DDX3X NES HSPA8 RPL7A PTMA HDLBP STMN1 HSP90AA1 DDX5 NPM1

Column: 12864_2024_10083_MOESM1_ESM.pdf-514-ENO1
Genes (6): EEF2 ACTB TUBB EIF4G2 GAPDH EEF1A1

Column: 12864_2024_10083_MOESM2_ESM.pdf-2-LOC101750341
Genes (23): CENPQ ALPI LCAT COMTD1 CFAP161 APOA1 ACOT12 SPATA17 CKMT2 TDRD6 APOA5 RBM11 HAO1 UCP3 ACSBG1 TRNP1 TAP1 TGM6 F8 RASGRF1 GALNT15 SP7 AGBL2

Column: 12864_2024_10083_MOESM2_ESM.pdf-5-LOC112533499
Genes (29): OXNAD1 SCO2 DNAJA4 MFSD2B ADORA2B SLC17A9 SLC6A4 MAK NOXA1 DNAJC24 SULT1E1 LYPD6 CFAP58 VWA5B1 SLC18A2 IL18 TMEM59L GTSF1 CALCB CFAP70 ENKUR TMEM109 DNAJA1 SAMD15 VWC2L STN1 SLC39A8 HLX NHEJ1

Column: 12864_2024_10083_MOESM2_ESM.pdf-6-ST6GALNAC2L
Genes (30): MDH1B TLR4 ZFPM2 MPL HSPA8 HTR2B ALG14 BMP3 CRYGN RAB19 EGLN3 CYP26B1 NR2C1 PLPP4 VSNL1 FAIM POLG2 PBLD FSIP1 CASP7 NUP210L SLC13A3 CCDC27 FOXF1 FIBCD1 VWA3A LDHA MATK LYPD1 LAMC3

Column: 12864_2024_10083_MOESM2_ESM.pdf-7-PEX6
Genes (31): VPS41 ASCC1 TRIM63 RCAN2 SERPINH1 MISP ELP1 CBLN1 RNF207 DNAH12 MYH7 RRP8 CARD8 KLHL6 PYCR1 RBFA MILR1 DAO UCKL1 ACOX3 UGT8 PROCA1 PMFBP1 SLC3A1 VRTN NOM1 RSPH14 GAA OTOG SHC4 SIM1

Column: 12864_2024_10083_MOESM2_ESM.pdf-8-HOXB1
Genes (29): RSPH10B ST8SIA1 IKBKE MAOB SNAP47 SPTBN2 LSM10 N4BP2L1 PLCD3 NABP1 GRHPR GSTK1 COLEC11 TRIM45 GCNT7 LIN28A PDE1C HSPA5 TRPV1 FRMD5 SIK1 ATP2A3 POFUT3 BCO2 MMUT CYP46A1 SMC2 ADCY5 HLCS

Column: 12864_2024_10083_MOESM2_ESM.pdf-9-SOCS2
Genes (33): GREM2 TTC32 DMGDH MUS81 ACYP2 KLF4 DTD2 LRRC75A TMEM35B CTNNAL1 WDR90 METTL25 PARP14 BTD PTGR2 PHKB SLC16A3 ACOT9 TMEM116 TRAPPC12 ALDH1A2 HSD11B1L GLB1L2 GDF10 PCCA NANS PAX2 VDAC1 PIGC OLIG3 CERS4 EDEM2 STRADB

Column: 12864_2024_10083_MOESM2_ESM.pdf-10-BCAT1
Genes (32): ITGB3BP LMBR1L HSPH1 SMOC2 NPTX2 GFM2 CPZ CCN2 RUVBL1 TPK1 ADAM22 NPR3 DPF2 ADCY2 ATL1 DERL3 THY1 LRIG1 COX17 TOP3A SHLD1 XPO1 EPHX2 CPPED1 CDH7 NME7 LRRC46 RRP36 KLF9 ZBTB46 STK10 LRRC4C

Column: 12864_2024_10083_MOESM2_ESM.pdf-11-LOC107054036
Genes (38): IFT22 NR2F1 NPC2 SOX3 ABCB6 CIART PUDP IVD RARRES1 DHTKD1 ZWILCH IRAK2 PSTK P2RX4 EIF4A2 SDHAF1 HYLS1 NDRG1 SLC26A8 ERN2 POLE4 APTX CFAP43 SOX1 MRPS34 ENOX1 PDE6G FOXO6 HAUS1 BCCIP ZNF624 SYVN1 TRIM47 GFRA2 KIF15 RPS6KB2 ARG2 RDH5

Column: 12864_2024_10083_MOESM2_ESM.pdf-12-MATN2
Genes (34): WDR70 RNF32 GALNT2 CRYL1 FOXC1 SLC22A23 WDR24 LHFPL4 PIF1 CNP RHBDD1 RCCD1 MYO19 TSEN15 RNF213 FAM177A1 KIF26A TDRD7 KANSL2 ENTPD2 CLN5 LYRM7 SMCO4 COQ2 LPAR2 HOXD4 COPS9 NDUFA5 JUN MUTYH ACSF2 BRIP1 CDH6 PRSS35

Column: 12864_2024_10083_MOESM2_ESM.pdf-13-LOC107055019
Genes (37): BRK1 VEGFC HR H1-10 HOXB2 TGFBR2 PNPLA3 TMEM132B DYNC2LI1 ARL14EP EFHD2 N4BP2 MRPL49 LTO1 KIAA1210 RAD50 GLIPR2 FRS3 CENPK GMNN TRAPPC2 MTHFD2 MRPS24 ANKLE1 PLA2R1 HOXB4 YWHAH TUBB6 TBC1D2 PEX11B SPATA20 SLC41A2 SCO1 NFKB1 KAT5 TMEM106C ZNF414

Column: 12864_2024_10083_MOESM2_ESM.pdf-14-HSP90B1
Genes (36): PITPNM2 CDC20 SS18L2 COA5 MRPL55 CREB5 ANXA5 EXOG BROX IFI35 SATB1 CRELD2 SHCBP1 DTNB VASP NMRK2 SHC2 ZRANB2 LMCD1 NFYA VMA12 CTSH IER5L BUD13 NDUFAF4 HIBADH JPT2 USP43 FAM43A PRR7 GPR155 NSDHL FADS1 ZYX TBCB TMEM177

Column: 12864_2024_10083_MOESM2_ESM.pdf-15-TGFB1
Genes (40): RASGEF1B IL12RB2 IFT74 RAB11FIP3 ALPL MKNK2 RFXANK POLE3 PPM1M PMPCB CCDC34 RARA ORC5 DAPK3 TULP4 TYMS EXOSC1 PDZD2 CFAP119 SDCCAG8 JPH1 SALL1 GAS2L3 SEC23A AAAS LMNB1 GALNT6 NKIRAS2 APOOL NDUFB2 HSD17B4 HMGA1 UBE4B OSGEPL1 TGFB2 DUSP8 GALNT11 GREB1 GTF3C3 CBS

Column: 12864_2024_10083_MOESM2_ESM.pdf-16-URB1
Genes (40): EED RTEL1 EPS8 TRARG1 JAKMIP2 NRG4 FAM114A1 GALK2 EVC CARNMT1 MYCBPAP INTU PNPLA6 EIF2B4 IBA57 SLC25A22 TMEM135 RBKS GRSF1 KATNAL1 MRTO4 SLC25A11 FASTKD1 TMSB15B IFT140 CTDP1 MCPH1 SRSF4 PCCB EPHA7 BID XBP1 FKBP11 QDPR HIP1 ATXN10 DDX31 COMMD6 ACAD11 EIF4G3

Column: 12864_2024_10083_MOESM2_ESM.pdf-17-APBA3
Genes (42): GUF1 TMEFF2 MRPS14 ENO1 NKAIN4 FAM53B RFX3 SLC25A4 ARL3 LZTR1 SEL1L3 DYM MDC1 KEAP1 PARP9 TRMT10A PSMA4 ABCC6 CISD1 NUAK1 TMEM18 LMO2 EHBP1L1 YY2 PC MRPS22 CALML4 TARS1 B4GALT6 FIGNL1 ELP2 BCAS3 CHST13 PSRC1 FKBP5 DACH1 PLEKHB1 MRS2 MIX23 USP21 CAMKK2 CTSZ

Column: 12864_2024_10083_MOESM2_ESM.pdf-18-FANCI
Genes (39): PRMT7 SEM1 CCT4 PPOX CBY1 PAWR AUH NSMAF TRMT5 PASK MYL9 ALG12 CDC34 CENPH DCK NUP188 SMC6 TTLL4 CHCHD6 PCDH1 ORC6 MTERF3 HOXB7 CNN3 RGMA TSPAN13 SPDL1 STK38L DYNLT1 PPID PHB1 BBS9 TMEM62 MOB3A MAPKAPK2 ZNF704 HSPA4L USP16 DLL1

Column: 12864_2024_10083_MOESM2_ESM.pdf-19-SEPSECS
Genes (42): ATP5MC1 ANKRD46 ACO2 HYCC1 KNTC1 LARP1B LRRC28 UBB RPA3 GLRX3 MRPS10 LOXL3 PIGH GPATCH11 SDF2L1 TMEM14C ACTN4 FAAH CSRNP3 TAB2 NTMT1 GREB1L MRPS17 FAM120B WDR55 NAT10 PHF14 NFYB MIS12 ACTR10 EHD4 TLE1 RECQL5 EOGT PXN CAPN10 DRAM2 MINDY1 SLC49A4 RTF2 PLAA LARS1

Column: 12864_2024_10083_MOESM2_ESM.pdf-20-NDE1
Genes (40): CLCC1 TRMT6 SPICE1 PPWD1 CENPE TSFM RMP64 RAD18 ADAR ALDH18A1 ECHDC3 STRA6 CCND1 CDK1 C2CD2 NAPA PACSIN2 PRKG1 COPB2 POT1 ATM CEP83 DTD1 HYPK IPO13 TIPIN FBXO39 LAMTOR1 FUNDC2 BIN3 FAM149B1 CTNND2 HEXIM1 BAG3 FKBP4 SMUG1 CDKL5 RTN4IP1 TYRO3 BUB1B

Column: 12864_2024_10083_MOESM2_ESM.pdf-21-WWC1
Genes (41): DIAPH3 INTS11 ECE1 TRIP13 WDHD1 HMCES POLR1E PSIP1 GUCY1B1 SIVA1 ESD CRCP KIRREL1 RNGTT MYEF2 FIP1L1 SNN SKIC3 MAP9 STT3A ALG8 CCT3 STK16 CPSF3 TMEM43 UACA CDYL SLITRK2 RBM12B PAPSS1 MBD4 RRN3 NRP2 STIP1 KNSTRN GPHN DACH2 MPV17L2 GNL3 VAPA COMMD10

Column: 12864_2024_10083_MOESM2_ESM.pdf-22-PPP4R2
Genes (42): ATP2C1 HPF1 TWSG1 TARS3 CKAP2 FCHSD2 TMTC2 CD2AP GEMIN5 NUP160 SRGAP2 SRM DCPS VASH2 MTMR14 GNG5 KPNA2 POLR2E G6PD GTF3C2 REV1 CIRSR NUP205 KIF18B ZNF706 WDCP IGSF9 IARS1 CDC16 MRTFA PSMB1 AHSA1 CBFB EVI5 COG6 SNU13 KIFBP DTNBP1 DDX17 PKM PRR11 HNRNPLL

Column: 12864_2024_10083_MOESM2_ESM.pdf-23-PWP1
Genes (38): HMBS SLC25A15 PCBP4 AKR1A1 MSH6 TPM1 HOXA6 UQCC1 XPNPEP1 HJURP MXI1 OAZ2 KAT2A ECT2 EIF3D ACTR6 RPF1 FUS SCHIP1 FAM110B RAD54L NVL SELENON DPP7 SELENOT CEP295 RCOR3 EPB41L2 NSF CHM TTLL12 KCTD3 ACTN1 SLC39A14 SMC4 PTP4A2 UBE2S POLR1A

Column: 12864_2024_10083_MOESM2_ESM.pdf-24-TUBB4B
Genes (43): FARSA KANSL1L RIMKLB LTBP1 ITSN1 SUGT1 USP51 SEC31A GTF2E2 TIMMDC1 RARS1 TSPAN4 ALDH9A1 NCBP2 PKNOX1 LAS1L WDR76 RNF14 KLHL2 RASAL3 ANGEL2 LRWD1 USPL1 TBC1D13 CCT8 RAB8B EXOSC9 SCOC LUC7L2 RHOT1 ZCCHC24 CASP3 THOC5 HSPA4 CAD C1QBP NID2 CCT6A MRE11 CBR1 AIFM1 NDC1 PI4KB

Column: 12864_2024_10083_MOESM2_ESM.pdf-24-TUBB2C
Genes (5): FARSA MRE11 SEC31A CCT6A AIFM1

Column: 12864_2024_10083_MOESM2_ESM.pdf-25-DDR1
Genes (42): NDUFB4 GLT8D1 FAM168A UBL3 SUFU CTNNBL1 DCTN1 NAP1L1 ZBTB33 MAP2K1 PSME4 TSLIG3A USP48 TIAL1 CCDC30 UBA3 GALNT1 UBE2N TMEM184C PTGES3 ACTR1A PLK1 TOP1 PSMC3 RBM4B BCL7A COPS4 IGSF3 PTK2 SKA2 CSE1L NF2 MCMBP RALGAPB FAR1 FAM171A1 PITPNB ESPL1 ELMO2 SAE1 NT5C2 TXNRD3

Column: 12864_2024_10083_MOESM2_ESM.pdf-26-TRAF7
Genes (20): PHETA2 MEMO1 AKIRIN2 BUB1 TAX1BP3 EZH2 DERL1 SMAD5 GNB4 COPG2 CYFIP1 RYK UBE2G1 MSI2 TARDBP MRPL20 SEC13 DARS1 DNAJC10 NOMO3

Column: 12864_2024_10083_MOESM2_ESM.pdf-32-CD300LG
Genes (24): FSHR SPTSSB TNFRSF10B CHRNG ANKK1 PLSCR5 USH1G ABCA13 IGSF5 MYL2 FMO3 UBXN11 CHRNA10 NDST4 CDH10 NCAM2 NRSN2 AOAH DLX3 CX3CR1 TMEM163 SIRPA TGM3 MYMK

Column: 12864_2024_10083_MOESM2_ESM.pdf-34-LOC112531846
Genes (26): ITGBL1 SLC5A7 TRIM65 ITIH6 RNASEK SCML4 THEMIS2 PCSK9 KCNK18 PAK6 TNR TNNI3K CXCR1 SP9 CLDN9 ASIP ITGB4 TRPA1 LEFTY2 CRYBA2 NTN4 IL16 HOXA9 TRPM8 TNFSF13B BEST4

Column: 12864_2024_10083_MOESM2_ESM.pdf-36-LOC107053617
Genes (28): COL17A1 DSCAM GALNTL6 JAKMIP1 ARL2 SYT15 FBP1 MSLN NTAQ1 TRMU DLGAP2 LRRC34 CALCR STOX1 CSMD1 RGS4 NPAS2 ATP2C2 PDGFD BAMBI SLC22A7 NLRC3 MLPH C16orf96 SEZ6 HHLA2 ABI3 MYLK2

Column: 12864_2024_10083_MOESM2_ESM.pdf-37-SNAP91
Genes (25): STK32B SNCA RXRA CYP26C1 ACACB CLRN1 KLF2 STMN2 MTFP1 DUSP18 ADRA1D RAMP1 DGKK RBFOX1 MREG CD3E ALKBH8 BATF GCNT4 MEI1 SFRP4 KCNJ15 CAPG FBLN5 TUBA4A

Column: 12864_2024_10083_MOESM2_ESM.pdf-38-LOC101747725
Genes (22): DEPP1 CLCN4 IQUB TENT5C TYW3 MYO3A GJB5 ZNF408 GHDC APCDD1 ANKRD34B FAM43B CFAP92 LCP1 SCEL SAT1 RANBP17 PPFIA2 ABCA12 HEBP2 TMEM240 GABRA1

Column: 12864_2024_10083_MOESM2_ESM.pdf-39-CES1L1
Genes (30): EVA1B CDH23 XKR8 SULT1B1 GRID1 FCN2 CLMN SLC9A5 PLEKHD1 TTC9 CFAP57 NIBAN1 SCIN RPE65 TMCC3 OCA2 RGS9 PNOC IGFN1 NOX3 PTPRO PDK4 GLRB DTX3L TESC ALKBH1 LXN RAB39A NINJ2 TUBAL3

Column: 12864_2024_10083_MOESM2_ESM.pdf-40-LOC107055055
Genes (33): CLIC6 CYP26A1 EHHADH PIK3IP1 MCF2 CAPNS2 BAALC TPD52L1 PIGP EML5 ACBD7 PLEKHS1 TAPBP XKR6 CNNM1 FRRS1L TEX14 MKRN3 SELENOM SLCO4A1 ABCG1 KCNQ5 ACTN2 SUSD5 TMF1 MINAR1 PROKR2 FAM184B VEGFD EFHC1 ENPP3 PHACTR1 GPR17

Column: 12864_2024_10083_MOESM2_ESM.pdf-41-TMEM79
Genes (32): AIFM2 SLC36A4 NOL7 PPP1R9A EPHA10 NACAD JADE2 H3C13 TEC RPS6KA2 ADAMTS8 GABRG2 NT5C1A STK11IP APLN DGKG MANBA OGFOD3 COLGALT2 USH2A FBLN1 GPC5 CCNG1 MAP10 ARAP2 UNC80 JARID2 SLC9B2 MCF2L2 GAS6 RERGL SMAD6

Column: 12864_2024_10083_MOESM2_ESM.pdf-42-LOC101751423
Genes (36): IFNGR1 TCTN1 TFCP2L1 FAM20C LPIN1 CMKLR2 SORBS2 AR COL9A1 PSEN1 GABRD ITM2C RFT1 RWDD2A SULT6B1 PCDH15 C1QTNF5 STING1 ASCC2 ARRDC1 MSH4 LIMCH1 SLC67A2 MAGI2 DGKI OCLN TAL2 ARSI STAMBPL1 GDAP1L1 NAV3 COBL ADGRB2 SCG5 TRHDE MOB3C

Column: 12864_2024_10083_MOESM2_ESM.pdf-43-CA10
Genes (32): PPP1R17 UVRAG KIAA1143 SYTL4 KLB CPQ SELENBP1 MEGF11 MYBL1 TATDN3 THBS4 PASD1 CTBS ADAMTS3 ARHGAP40 SLC66A3 SCUBE3 ADRA2B DNAH1 RNF144B MYH11 TBC1D8 CACNA1D SLC7A2 POSTN HELB MAT2B PROCR PGGHG GPC6 MAP7D2 NQO2

Column: 12864_2024_10083_MOESM2_ESM.pdf-44-LOC112532514
Genes (39): DGAT2 LRATD2 DERA TBC1D19 HEMK1 SLC9A7 ACADSB IRF5 ANKRD52 TMEM130 NRDE2 MPP3 CILP CRPPA GON4L INF2 ACBD5 TCP11L2 DNASE2B ZNF692 SFI1 IL17RA MCAT SPRTN MMRN1 UNC79 ABCG4 GRTP1 LHFPL3 MICU2 PHKA2 JMJD4 NDRG4 SLC16A14 AFMID TMEM106B RAB4A SLX4 ZFAND2A

Column: 12864_2024_10083_MOESM2_ESM.pdf-45-BAIAP2
Genes (36): FZD6 COG3 IFT57 RMDN2 KLHL14 LAMA2 FRRS1 CKLF GASK1A CNTN3 DPH2 NPNT RPS6KC1 GALNT13 MSRB3 TESK2 AZIN2 TNFRSF11A TTLL7 CAPN2 MED12L ACSS3 ABTB3 PATJ MOGAT1 LYRM2 ZYG11B RIN3 KLHL42 KIF21A EDNRB CHRD CGN TTBK1 PDLIM1 CNST

Column: 12864_2024_10083_MOESM2_ESM.pdf-46-PLEKHA6
Genes (37): GNG11 TRAF4 ABCC3 TBCEL CSGALNACT1 SMYD3 RMND1 DHCR24 PECR ISM2 SIL1 TMOD2 COL25A1 MBTPS2 CUL9 MAN2B2 MORC2 SOX11 CHST12 ELMO3 ELP6 TUB RNF169 NUDT1 CHRM4 ZFYVE19 PIK3CD LRP8 ALCAM TFB1M DOCK10 WWP1 PCK2 ZFYVE26 PLTP MYL12B SARAF

Column: 12864_2024_10083_MOESM2_ESM.pdf-47-TMEM169
Genes (38): NFKBIZ CTSB DYNC1I1 CMTM6 MRPL43 NEXN CCDC80 PCTP IMPA1 TECPR1 RGN SNAPIN OGFRL1 ADA2 CADM2 COBLL1 ATR NUDT9 PRICKLE4 PRKAA2 GLYCTK DMXL2 PEX26 TOR3A JMJD7 KIF5C GSTO1 PIEZO2 PDPR ANAPC5 NUMBL SLC25A30 TOP1MT EVC2 FKBP9 VASN SLC60A2 DNAJC27

Column: 12864_2024_10083_MOESM2_ESM.pdf-48-MIOS
Genes (40): ITPR2 PLCD1 DNAJC5G IRAK4 FANCG TMEM170A CDKL2 CEP350 DNAJC12 TMEM60 TCP11L1 ARMC1 FBXL8 AFG1L IFNAR2 PTGES3L PMVK TTPAL PLK3 TRADD SLC7A6 NOX5 LMTK1 TTC12 BBS5 APPL1 PCMTD2 ELMO1 PLEKHA7 EPG5 DENND11 CTPS2 DAP OSGIN2 UNC5B GALNT5 TMX4 FBXO25 TRPC1 RECQL

Column: 12864_2024_10083_MOESM2_ESM.pdf-49-RCAN1
Genes (39): MIEN1 TRAF3IP2 VPS37A ALAS1 SELENOS USP30 KRIT1 BLOC1S3 GSDME TCEA2 SPPL2B ROBO1 CFAP210 BAZ2B MFN1 ZBTB38 AVL9 INTS7 CELSR3 NANP SCARF2 GLUD1 PLA2G10 RFTN2 TIAM1 TK2 GPATCH1 SPOCK3 PRR5L HARS2 YAE1 FRMPD4 SYNE1 MERTK NAT9 ABCG2 PRKAB1 RNF217 RHPN2

Column: 12864_2024_10083_MOESM2_ESM.pdf-50-XPO1p
Genes (41): CILK1 NCKIPSD TMEM181 KYAT1 PRMT8 CDIP1 AXIN2 MAN1B1 LDLRAD3 RREB1 TMEM38A SACK1H ALMS1 SEMA5B PTDSS1 RNF149 L2HGDH RLIM SLC39A11 SIN3A ZNF512B ATF7IP KIAA0930 PLEKHG3 MVK ISCU VPS37B AGA NCLN MCF2L MAML1 VCPKMT MSRB1 INTS6L LETM2 ZDHHC20 SDC2 TMEM150C FAAH2 TBL3 NOCT

Column: 12864_2024_10083_MOESM2_ESM.pdf-51-KIF13B
Genes (41): PSKH1 FOXN2 BMP7 PARP12 ZBTB26 MGARP LNPK MPHOSPH9 USP20 PIKFYVE FAM20B HEMK2 GCLC CBL DHX35 RAB11FIP5 DOCK9 BCS1L B4GALT4 CNOT6L TTC17 TNFRSF1A C1GALT1C1 ZC2HC1A MAPKAPK5 GPATCH2 TRMT61A ANO5 GTF2F2 IDI1 CDC42EP1 MDM2 GCC1 PROS1 CAMSAP1 NBEAL2 YOD1 RD3 SPINT1 RBM15 ZBTB47

Column: 12864_2024_10083_MOESM2_ESM.pdf-52-WDR6
Genes (42): SIN3B HEY1 PANX2 ASB6 INO80C TMEM248 SMYD5 CENPI GOLGA3 CAMK1 CHCHD5 CLIP2 GZF1 PDIA5 CTTNBP2 AFG3L2 WDR26 P3H3 RFC2 CCDC92 MDM4 UBE3B LGALSL SYNE3 SLC25A24 FKBP15 OSBP2 CORO7 TUBGCP6 PGM3 ARL6IP4 UGGT1 POLH PISD SUCLG2 RAB11FIP1 GNS TANC1 COG2 TTYH3 NPLOC4 YIPF3

Column: 12864_2024_10083_MOESM2_ESM.pdf-53-ZBTB17
Genes (42): PCF11 SNAPC4 E2F4 ACSL1 CASD1 DENND4A IQCE VPS4B PLEKHO1 SLC25A20 PHACTR2 FHIP2A PNN TMEM209 CLCN7 RNF25 EMC3 BOD1L1 IGDCC4 SLC22A5 ARFIP2 WASHC4 GPATCH4 BTG1 HGSNAT ZBED1 SEC61A1 RIT1 SMIM14 TELO2 SCFD2 LIPA PLOD2 MIA3 RB1CC1 IREB2 CTSD ATPAF1 SSH1 DIS3L SGF29 SYT11

Column: 12864_2024_10083_MOESM2_ESM.pdf-54-LOC107050717
Genes (33): SMAP2 PRCC NDST1 KCTD10 TWF2 ATP6V1E1 LIMK2 GNA11 GTF2H5 SCAP NUP133 MACO1 SLC39A9 SGPL1 FZD1 BAZ1A NRAS ELOA TSN GATAD2A GMPPA CLCN3 EPB41L1 PRPF4 ST7L RGL1 USP44 MIER2 TSLIG3B PDSS1 STRADA FMNL2 MVB12B

Column: 12864_2024_10083_MOESM4_ESM.pdf-0-Unnamed_7
Genes (9): PLK1 UBE2S ECT2 SKA2 MCMBP MRE11 TUBB4B ESPL1 ACTR1A

Column: 12864_2024_10083_MOESM4_ESM.pdf-2-CENP-E
Genes (11): MIS12 SMC2 CDC20 KIF15 NAA50 MDC1 HSPA1A BCAT1 INSC HSPA8 CENPH

Column: 12864_2024_10083_MOESM4_ESM.pdf-2-CENPE
Genes (12): INSC HSPA8 AAAS MDC1 CENPH SMC2 KNTC1 KIF15 MAK MIS12 BCAT1 CDC20

Column: 12864_2024_10083_MOESM5_ESM.pdf-1-HIST1H4I
Genes (6): HOXA9 TNR PCSK9 H4C9 ASIP TNFSF13B

Column: 12864_2024_10083_MOESM5_ESM.pdf-2-CD109
Genes (13): ABCA12 MYO3A RXRA CYP26C1 ALKBH1 SNAP91 TESC DSCAM BATF SFRP4 CCR7 C3 STMN2

Column: 12864_2024_10083_MOESM5_ESM.pdf-2-CD109_1
Genes (17): C3 PTPRO ABCA12 DSCAM TESC ACTN2 RXRA SCEL ALKBH1 SFRP4 MYOCD SNAP91 BATF MYO3A CYP26C1 STMN2 CCR7

Column: 12864_2024_10083_MOESM5_ESM.pdf-4-Histone_H3
Genes (5): IFNGR1 JADE2 ITM2C JARID2 TCTN1

Column: 12864_2024_10083_MOESM5_ESM.pdf-4-HIST2H3D
Genes (7): JARID2 TCTN1 ITM2C IFNGR1 JADE2 DGKG PPP1R9A

Column: 12864_2024_10083_MOESM5_ESM.pdf-5-PSEN1
Genes (5): POSTN MYBL1 AR SELENBP1 MYH11

Column: 12864_2024_10083_MOESM5_ESM.pdf-6-BAIAP2_1
Genes (17): TMOD2 ALCAM CHRD FOXN2 LMTK1 BMP7 TIAM1 CAMK1 NPNT PIK3CD AXIN2 LRP8 SIN3A CTSB RCAN1 KIF5C CGN

Column: 12864_2024_10083_MOESM5_ESM.pdf-7-OSBP2
Genes (11): GSC BTG1 HOXA10 HOXA11 E2F4 HEY1 TWF2 NUP133 HOXA2 HOXD11 LIMK2

Column: 12864_2024_10083_MOESM5_ESM.pdf-7-OSBP2_1
Genes (10): NUP133 HOXA10 E2F4 TWF2 HOXD11 LIMK2 HEY1 HOXA11 BTG1 GSC

Column: 12864_2024_10083_MOESM6_ESM.pdf-1-PSEN1
Genes (26): PTPRQ SNAP91 PIK3CD SMAD3 BAIAP2 ALCAM CCR7 CD109 TIAM1 PPP1R9A LIMK2 COL9A1 NTN4 PAG1 MYO3A DSCAM AXIN2 CX3CR1 CD44 SIN3A PTPRO ALKBH1 TWF2 TNFSF13B SMAD6 RXRA

Column: 12864_2024_10083_MOESM6_ESM.pdf-2-LRP8
Genes (9): LMTK1 SCEL TNR HOXA9 PCSK9 TESC HOXA10 TGM3 RCAN1
